Source: Rummagene, which extracts columns of genes from supplementary tables. Genes are given as human symbols even where the study used another organism, and not in the table's order.

Genes (5): AIFM2 FTMT MYB PRKAA2 PSAT1
Column: 10238_2025_Article_1670.nxml-Table_1-Gene_symbol

Paper: PMC12378281
